Paper: PMC8164248
Source: Rummagene, which extracts columns of genes from supplementary tables. Genes are given as human symbols even where the study used another organism, and not in the table's order.

Column: 12864_2021_7703_MOESM1_ESM.xlsx-Supplementary_Table_1-Unnamed_4
Caption: Analysis of population differentiation (VST) as described by Redon et al. [**1**]  Additional file 1 Supplementary Table 1 Genes in CNV with VST values above the 99th percentile for each comparison. Supplementary Table 2 List of CNVR by population. Supplementary Table 3 Summary of CNVR by population. Supplementary Table 4 List of global CNVR with frequency above 1%. Supplementary Table 5 Functional annotation and clustering analysis for global CNVR. Supplementary Table 6 Functional analysis for CNVR private to breeds and to populations. Supplementary Table 7 Sample processing details. Supplementary Table 8 Quality control details for the samples used in the study
Genes (27): PCBP2, DEK, PDCL2, NALF1, SLC2A13, PARD3, COL24A1, DST, TOMM70, LAMA3, NAALADL2, CNTN1, VPS13B, RFX3, BCO2, CWC22, SEMA3D, NLGN1, MB21D2, GNRHR, IMMP2L, CPNE4, NAA50, KBTBD12, TMEM161B, TMEM117, CPNE3
